Gene lists read by software from the paper's tables and supplementary files (Rummagene). Names were converted to human gene symbols, whatever the organism studied; row order is not kept.

Genes (10): TLR1, TLR10, TLR2, TLR3, TLR4, TLR5, TLR6, TLR7, TLR8, TLR9
Column: 1742-2094-8-134.nxml--TLRs
Caption: their cellular localization and respective PAMP ligands. One group is composed of the TLRs **1**  Exogenous and endogenous TLR ligandsTLR1TLR2TLR3TLR4TLR5TLR6TLR7TLR8TLR9TLR10TLR11

Paper: PMC3198933
